Paper: PMC10703486
Gene lists read by software from the paper's tables and supplementary files (Rummagene). Names were converted to human gene symbols, whatever the organism studied; row order is not kept.

Column: Table_3.xlsx-overlapping_DEG-overlapping_DEG_monocytes_scRNAseq_and_bulk_CD14_RNAseq_Figure_S3B_3E
Caption: in the monocyte cluster resulting from scRNA-seq, including XAF1 and GBP1 (Figures S3B, E; **Supplementary Table S3**)  ScRNA-seq monocytes DEG (related to Figure 3)  Click here for additional data file
Genes (17): VAMP5, GBP1, EIF2AK2, MX2, SP110, IFI44L, PARP14, PARP9, RNF213, PLAC8, OAS1, SELL, GBP5, IFIT3, XAF1, GBP4, IFIH1

Column: Table_3.xlsx-DEG_resting_and_non-classical-Unnamed_2
Genes (79): ISG15, GBP2, APOBEC3B, IFI44L, S100A9, EEF2, PSME2, IFI6, GBP5, PARP9, LY6E, RNF213, PPA1, CALHM6, SLAMF7, B2M, RPL10, LAP3, CAPG, SRGN, MT-ND4, DYNLT1, IFI16, TNFSF13B, DDX60L, SLC31A2, IFIT3, APOBEC3A, CARD16, GBP1, SAMD9L, JUN, MX1, LRRK2, IFIT2, GBP4, FPR1, SELL, APOL6, MT-CO3, VNN2, BCL2A1, SLC2A3, CD1D, PARP14, RPS8, HLA-C, RNASE2, IFI44, CPVL, SAMD9, VIM, XAF1, LGALS2, MT-ATP6, SLFN5, MX2, KYNU, DUSP1, S100A8, SYNE1, RPL5, CCL5, GIMAP4, PLAC8, GIMAP7, EPSTI1, IFIT1, EIF2AK2, STAT1, IFIH1, EEF1B2, HMGB2, PLSCR1, IFITM3, TNFSF10, IFITM1, HLA-A, ADAR
